Gene lists read by software from the paper's tables and supplementary files (Rummagene). Names were converted to human gene symbols, whatever the organism studied; row order is not kept.

Genes (86): WNK2, FGFR4, RUNX1, RMI2, BRIP1, KRAS, XPA, CDKN2A, SETD1B, LATS2, PLAG1, PAX5, TCF3, CPEB3, TP53, TGFBR2, FANCG, RARA, PIK3R1, CREB3L2, SMARCA2, CALR, KMT2C, MYC, NOTCH1, BAX, AKT1, NSD1, STAT5B, KMT2B, NCOR2, TPR, MNX1, PTCH1, DDIT3, NCOR1, CDK4, NTHL1, FHIT, FAT4, NDRG1, KMT2D, MED12, PTK6, CCND2, TERT, ARID1B, ISX, MLLT3, ID1, GRIN2A, ZNF521, HEY1, APC, PIK3CA, BCL11B, SRCAP, EZH2, BRD7, A1CF, KDM5A, CRTC1, RNF213, GNAS, ARID1A, RABEP1, TRIM24, AFF4, BRAF, KIAA1549, PPARG, CRNKL1, BCL9L, NF1, FOXO1, TSC1, SETD2, TRRAP, NF2, KDM5B, KDM6B, EGFR, BCOR, STAG2, MYCN, FOXR1
Column: mmc2.xlsx-DNA-level_alterations-Unnamed_0

Genes (86): FANCG, NCOR2, MYCN, FOXR1, FOXO1, CCND2, MNX1, FHIT, TGFBR2, CARS1, MLLT3, ARID1B, NSD1, NDRG1, KMT2D, XPA, PIK3CA, WNK2, MYC, CALR, CRTC1, LATS2, KRAS, NOTCH1, EZH2, BCOR, TCF3, CRNKL1, TP53, RNF213, MED12, NF2, DDIT3, NCOR1, SETD1B, APC, TRRAP, BCL9L, FGFR4, NTHL1, TPR, KDM5B, KMT2C, NF1, TERT, EGFR, CDKN2A, RMI2, BRIP1, AKT1, GRIN2A, SRCAP, SETD2, BAX, TRIM24, STAG2, KDM5A, STAT5B, BCL11B, RABEP1, ZNF521, ARID1A, PTCH1, PLAG1, ISX, PAX5, FAT4, RARA, BRD7, PPARG, KDM6B, CPEB3, A1CF, BRAF, GNAS, RUNX1, KMT2B, PIK3R1, TSC1, CREB3L2, KIAA1549, HEY1, AFF4, PTK6, CDK4, SMARCA2
Column: mmc2.xlsx-DNA-level_alterations-histology

Genes (971): TUBB2B, GLG1, SOX2, ATMIN, TMEM115, TSC22D1, CLEC4G, TMEM237, IMPA1, LRRC55, RSF1, ACBD5, IFT70B, SPRYD3, NAT16, NUPR2, GSTM5, SFTPA2, YTHDF1, TMIE, ETNPPL, ZFYVE21, TONSL, GAPDHS, RP2, ARPC5, RNF123, APH1B, LPXN, KCNJ3, RTP4, EML2, CLU, IL16, CDK12, SYT17, TRIM38, METTL1, USP51, SFPQ, CGRRF1, PHF12, UBN1, NEO1, SULT1A1, ANP32E, MBOAT1, PBXIP1, KLF12, SRP9, GRK5, CD2, DCLK2, SMARCC1, ADCY8, CCDC47, ACSL6, OTOS, ZNF181, DTX3L, BAG3, VNN1, TBC1D14, FLRT3, SLC25A18, SLFN12L, MDH1B, AAAS, NOP56, GZMB, SLC16A9, MAPT, TMEM168, MEX3A, ZXDC, SPIN1, CBLN3, IL17D, STX7, ANKRD65, NRBF2, BCOR, CD84, NAGA, PC, NSUN4, NCKAP1L, MYBL2, YY1, ARHGAP15, CSRP1, RGS11, SQSTM1, MOB1A, ZNF496, TXNDC9, CCL2, SP4, KDELR3, GNAI1, MTCL3, KMT2D, CHST14, DYNC2H1, POLE, ITGA6, PALS1, COPG2, SYP, DOCK9, TM9SF1, FCF1, SRP14, RHBG, PTPRA, KCNMA1, TTLL7, SFSWAP, SPRYD4, FAM86B2, SLC22A17, MBD2, PDLIM2, RAB40AL, MAZ, ZNF74, FUT2, BTK, TNFSF8, MASP1, ESF1, ABCF1, SNX24, PBX4, CBX2, SIT1, GAPT, NIBAN1, TMEM123, SLC22A31, PTPRCAP, CCDC28A, ARNT2, SCAMP1, DDX55, ASCL1, LAPTM4A, SS18L1, ZNF470, B3GNT2, ORC6, MCM7, MCUR1, PARM1, TMEM184A, AIFM3, SPAG9, ZNF260, UBQLN2, SPAG5, VN1R1, CD300C, SKAP2, GTF2A1, LEPROTL1, NOLC1, VDAC3, DGKB, GET1, TMBIM1, DGCR8, FAM234B, SLC2A12, CAT, MFAP4, DDX11, RCC2, ZNF256, CDC45, RUFY3, POGZ, PFN2, YIPF5, TMCO1, TMEM98, DPP6, CYTH2, CD3D, MSL1, TLCD5, CTBP2, GSDMC, KLHL15, TSPAN33, PYROXD2, SCAPER, SLC25A24, LSAMP, CCR2, KCNK1, LIMD1, SOX12, PDGFC, RAB37, YWHAE, APC, GTSE1, LMNB1, TRIM61, ACHE, BRD3OS, PCDH10, CCDC88A, SLC8B1, H3C15, MPZL1, ODF2, PTMS, ACYP2, NEDD9, SNTG1, AGPAT5, CBLN1, SLC39A10, CYP2U1, ITGAL, PTPRD, BMPR1A, GALNT15, EML6, ATP6V1G2, ZNF335, FAAP100, ZNF431, HELLS, SEPHS1, DAZAP1, CLDN9, MARVELD2, ZNF302, FAXC, PRPSAP1, SPX, AP2B1, KCND2, ASF1A, TCEAL3, TMEM107, LAMB4, MAP3K5, LRRTM4, GZMH, SYNJ2BP-COX16, ICA1L, KMT2B, KNDC1, IL2RB, FAT2, LRRC3C, CDT1, MAP2, ZNF202, DDB1, FAABTP, ANKLE1, LACTB2, IKZF1, SETDB1, NPAS3, GABBR2, SLC16A11, ARL8B, SF1, SGMS2, HVCN1, SRPK2, PCYOX1, TCF3, TIMELESS, TNFRSF11A, ATRAID, RECQL4, KBTBD6, NYAP1, ID1, PRSS3, AQP4, CRTAM, CD1E, DNER, SF3A2, ATP6V1E2, PTPN7, TGFBR2, CCN5, ZFYVE28, KNTC1, CRLF1, TALDO1, GRIN2A, ZNF599, SPESP1, EGR4, TJP1, OMD, DNASE1L1, NACAD, ZDHHC14, CTNNA2, PLAAT3, PKMYT1, ZC3H12D, TM9SF2, TRAPPC3, DLGAP2, MSANTD2, FCN1, S100A6, ZFR, PRPF31, RXRB, DDX39A, DDX6, ETV7, ZNF551, CD96, MRPL48, ZNF8, CD33, EVA1A, ERLIN2, PMPCB, GJB5, EPHA10, CLEC4A, CRELD1, H3C11, GRP, SPHKAP, IQGAP1, TSPAN3, FAM227B, KIF3A, NUPR1, CAMSAP3, ITPR1, FAM229B, GRAP2, PTER, APCDD1, HPN, PTK2B, HSF2, NCOA4, PODXL2, CILK1, FBRSL1, ARHGEF2, CUL3, ZNF512B, LMTK3, GNS, CHEK2, CBL, DNAH17, CYSLTR1, ERBB4, STMN4, CDC6, UBA2, DAO, ALDH3B1, IRF6, CALN1, DAPP1, DNAJA4, CD1C, TET3, BTD, CHTF18, GFAP, SEPTIN3, SCN2B, SAMHD1, DNAJC18, MARCHF4, IL15, ATXN7L3B, CALHM5, ACER3, OSTF1, LCK, NUP153, PM20D1, OGN, PPP1R13B, CMTM6, ADGRA3, H3C12, ZNF391, HCRTR1, RSPO2, CPPED1, PSME3IP1, VAMP3, RASGRP1, DCAF15, SLC23A2, CLPX, FGF1, CPSF2, TCEAL4, SMOC1, MAGIX, H2AC15, SLC66A3, RNF185, PLEKHG2, PLEKHM1, TPPP3, NBPF11, SIRPB1, KCNJ10, PARP6, SLC27A5, SOX6, MINK1, TPD52, ACOX2, G6PC3, GSPT2, BAK1, EXTL2, SPMIP8, BAZ1B, DENND1B, ZXDB, TRIM6, CTNND2, GSN, ALDH1L1, LIG3, UCK2, ESR1, GSTM3, KHDC3L, PIK3R4, ACBD6, LCMT2, TRIM9, EPHB6, IFT46, FBXW8, GOLGA7B, FEM1B, CTSC, CACNA1A, DNAJB9, RAD54L, CASC3, SRRT, HSPB2, GAS7, PRKAR1B, GPX8, PPM1B, REXO1, ACAP1, NCAN, FBXO3, PALLD, TRIM21, CSTF2T, PNPLA2, PFKL, HSF2BP, MYL3, GDI1, NXPE3, KLHDC3, MYEF2, TNFAIP6, GRIN2C, ANXA11, EVA1C, BICC1, FAM131C, CHD8, GPC5, YPEL4, RIMKLB, STARD7, PLAC1, KDM3B, ANP32A, TNFAIP8, APC2, ACOT12, ECHDC1, SEC61B, DUSP19, LRRFIP1, ANKRD63, SIRPA, TUFT1, GTPBP2, RSKR, ANO10, TRIM13, NUCLEOLIN, GRM5, RNF139, PHF21B, MICA, MYZAP, KDM4D, FCER1A, ARRB1, LRP8, DDX17, TIFAB, DMGDH, JRK, POLR3A, HOGA1, NLRC3, UBFD1, MLXIPL, SEMA6C, CCL4, ZFP3, SLFN13, TENT4A, ZBED4, BCL10, UNK, TICRR, BRPF3, BHLHE40, LAMTOR1, PGAM2, BEX1, NTAN1, ZNF583, GMPR, GNG3, ATP6V1B1, NDN, ZNF384, EXOC6B, TMOD1, KCNS2, GPR153, OAT, VTI1B, IFI44, RHBDL2, ABTB1, HFE, ZNF585B, ATP2A3, GRIA2, CARD6, COPS8, BRINP1, ALAD, SLC17A5, ADIRF, CIMAP1B, MYL12A, KY, CIAO2A, LYVE1, TOP3A, ZNF333, IRAK4, LIG1, TMPO, MXD3, WFDC3, RGS12, CLDN16, MAU2, GDAP1, MSANTD4, KIF1A, FBXO46, PTGER2, IKZF3, NCAPD3, GLIPR1L2, SEPTIN7, UQCC5, ATXN2L, CD244, ZNF814, SLAMF7, NMI, ATG4D, PIH1D2, RBP7, GRAMD1C, FBXL19, TMEM245, PRF1, GPC2, NDRG2, ZNF324B, FAM107A, IRGQ, HSPB7, PLSCR2, FAM168A, IL12RB1, RAB38, SGCD, S100A2, TFEC, ZNF324, FAM8A1, ZNF677, FOXO3B, DGCR2, ZNF286A, FGD1, GABRB1, PDZD8, PLCG2, RSU1, SNAP23, FXYD1, GATA4, CCR5, TDRD1, WDR4, DOT1L, DTNA, GPC3, LAMA2, NDUFB1, NUDT5, TNFSF13B, CCDC120, ZNF764, PLBD1, CLEC10A, ATP6V0E2, TRAM1, LACTB, B4GAT1, RDH14, CHMP4C, SBF2, PMAIP1, TTC8, FZD6, ELF1, NOL9, RHOBTB2, CDHR3, DMWD, KBTBD4, ZNF785, SDSL, ZNF783, SAMD8, GBA1, GBGT1, H2AZ2, WDR35, ZNF114, NRCAM, PI4K2B, FOXM1, VAX2, LXN, PVALB, PIP5K1A, TMEM9, SIDT1, CCDC88B, DNAJC9, CYBRD1, SLFN12, CAP1, KHDC4, HSD17B12, ACP5, RPS6KB1, GNAO1, FAF2, NR1D2, GHR, ITPRIPL1, UPK3B, UBE2S, PTGES3L, MAGEH1, ZC3H13, SCN1B, TTBK1, ATL2, CCR4, EPB41L3, FABP7, TRIQK, CH25H, SLC5A12, NAV3, HSPB8, WDR49, CD52, FAM184A, GPR27, GLIPR1, PPIG, LRRC7, CSNK1G2, FANCA, WDR62, MICAL2, GORASP1, TRIM11, CD1D, TROAP, FADS6, DFFB, LILRB2, MTCL2, SYNE4, CCDC112, NPY, SLC35G2, PLAAT4, ITGAM, CPSF6, TMEM17, OTUD6B, PCGF3, CD27, PKP3, SPTBN4, CRAMP1, ACSBG1, MAGED1, NKG7, FRRS1, GCNT1, BICD1, KCNK12, PAAF1, SF3B6, EMILIN3, KBTBD7, SPCS1, THOC5, MCFD2, LCAT, KLHL5, ADAMTSL1, CAMKK1, LRRC2, CCDC142, PPP1R7, NOP10, PDE1C, MARK2, CASP2, MCM3AP, LONRF3, BMP5, S100A13, EIF5B, CSF1, ARPP21, MAML1, ATXN7L3, GPRC5C, EAPP, CXCR3, TXNDC11, CERKL, SUMF1, CBX7, GABARAPL1, ERVFRD-1, TSPAN6, ZDHHC12, AHCYL1, AHNAK2, PCDH15, MAGED2, PLK1, SLC41A3, MBD4, AMT, TPCN1, BBIP1, MTURN, CRYAB, NMRK1, SLC39A12, SLAMF6, ANKH, MLC1, CABLES2, SUSD6, ACSF2, LEO1, SIN3B, IGSF6, FKBP15, SDC4, BRINP3, CPEB1, CFAP45, FMN2, CRTAP, CDH24, NXPH2, SLC31A1, RAD54L2, SKAP1, LRRC41, USP18, DYRK2, CLEC12A, TMEM254, SLC25A20, FNBP4, FAM171B, ZDHHC3, CDH20, GPKOW, KLHL27, PGRMC1, IFT70A, PISD, ANGPTL5, GSTA4, EDEM2, ASPDH, TIA1, CD58, SACK1F, NALF2, NDRG4, ECHDC2, BCL2L2, CDC50B, DNMT3A, CHAF1A, GLOD4, TES, BBS4, CLIP1, EME1, PROSER3, SLC35G5, PLCXD3, TRIM34, ZNF142, ABCA3, PYHIN1, KDM4B, ZNF534, FOXK2, CAMK2B, DDRGK1, IDO1, ZDHHC22, CLDN6, MFF, SPTAN1, RTEL1, ADD2, NKIRAS2, PFKP, CHRD, MAN2B1, NR2E1, ENTREP1, NUDCD3, ZNF500, STRN4, NOP2, ZNF695, SYT16, KCNRG, KIF2A, GRIK1, KLC1, GPATCH11, LZTFL1, POMGNT2, CD3G, SLC38A4, SRSF8, KCNB1, DUS1L, PYDC1, PIK3CG, FBXO36, MTMR14, CCR1, BRD1, TNNC2, CCNF, HCST, GLB1, H3C13, JAML, CD3E, TRMT5, TOP3B, SIPA1L3, CYB5A, IARS2, STS, EFR3B, GPNMB, CD5, MAPKAPK5, BMPR2, ARSA, NCAM2, CAPZA1, IFT52, NKX6-3, ZNF586, ZNF608, ZMAT2, NUP50, POC1B, PHYHIP, DPH6, ARL10, SEC13, DLD, FBXO7, SERF2, ANKLE2, VWA5B2, SLC16A2, RALGPS2, CYSTM1, SLC39A9, CADM3, SLC1A2, GADD45B, CAMTA2, GRM4, ZSCAN25, ATP9A, LRRC51, TOR1A, PPRC1, C1S, NPC2, MMP9, MYO1E, GLT8D1, TMEM203, KIF1B, DCTN1, HIC2, DYNC1I2, VILL, MRGPRF, ATRN, HERC3
Column: mmc4.xlsx-top200_genes_each_subset-Unnamed_1

Genes (991): GNAO1, PKMYT1, ERBB4, MAGED1, KCNK1, PGAM2, DAPP1, SPRYD4, FOXK2, CDH24, ZFR, ZNF251, METTL1, FBXL19, CRLF1, NEO1, DNMT3A, SBF2, DDX17, UCK2, CCDC28A, GTSE1, ECHDC1, SIT1, LRRC41, GPC2, AHCYL1, KIF2A, ATP6V0E2, PPRC1, NEDD9, ATP9A, CLEC12A, LAMB4, NOP2, DNER, OMD, GRAP2, PLAAT3, NUCLEOLIN, ACAP1, KBTBD6, MTURN, KHDC3L, H3C11, TBC1D14, HOGA1, S100A2, RSU1, POGZ, CERKL, RPS6KB1, SERF2, IGSF6, TM9SF2, PTGER2, HSPB7, FAT2, BRPF3, SUSD6, CPPED1, TFEC, SOX6, SUMF1, RIMKLB, VWA5B2, GDAP1, FBXO7, FAM171B, ACP5, CSRP1, APCDD1, EVA1C, YPEL4, VTI1B, PALLD, TNFSF8, ZNF74, ACSF2, IL17D, EME1, MAPKAPK5, SS18L1, PPP1R7, ZNF142, NOLC1, PC, TNFAIP8, IL12RB1, BMPR1A, ICA1L, NDRG2, CDC50B, CABLES2, ITGAL, KNTC1, NSUN4, C4B, TOP3B, HSPB2, MICAL2, CD1D, STRN4, EGR4, CRTAM, GRK5, ACBD5, VILL, GPKOW, CLEC4G, YTHDF1, PFN2, MYO1E, NUPR2, ABCB11, ARL10, KLHL27, DUSP19, FAM234B, TGFBR2, VNN1, PPIG, AGPAT5, S100A6, SNTG1, BRINP3, CAT, LRRFIP1, GTF2H2C, TMEM184A, ODF2, EAPP, HSPB8, ATG4D, CTSC, CD300C, KHDC4, ITPRIPL1, ITGA6, KDM3B, TMEM9, GTF2A1, GZMB, FAM107A, LIMD1, CIAO2A, ANO10, CD96, GNS, NCOA4, SLC35E2B, TTC8, ERVFRD-1, TRAM1, NACAD, FAM86B2, SLC39A10, IDO1, GADD45B, CALN1, LILRB2, TCF20, ZC3H13, TIMELESS, GPR27, IKZF1, HCRTR1, CCDC88A, IQGAP1, LACTB, SLFN12, FEM1B, G6PC3, ASCL1, ZNF470, ZDHHC22, LMTK3, UBN1, PISD, ELF1, PMPCB, SEMA6C, RAB37, CAMK2B, YY1, SLC1A2, NPY, MTMR14, CCL3, SMARCC1, GET1, SIRPB1, SETDB1, CCDC88B, ZNF534, VDAC3, MARK2, TRIM21, ATXN7L3B, NALF2, LTB, CAPZA1, KIF1A, CD33, IRGQ, CCDC47, SFPQ, FOXM1, POC1B, ZDHHC14, NRCAM, PM20D1, PLAC1, BBS4, CAMSAP3, BAZ1B, CAP1, PBX4, PHF21B, ALOX5, EIF5B, MLXIPL, KCND2, CLDN6, NMI, SKAP2, GPC5, FLRT3, SYT17, SCAPER, ZFP3, FADS6, MFF, CADM3, BRINP1, ZNF256, CLU, ADAMTSL1, SCN2B, OAT, KNDC1, CYB5A, BHLHE40, DDX55, ZNF286A, TUBB2B, LAMTOR1, EFR3B, SAMHD1, ZNF302, NUP153, GSN, TSC22D1, ANKLE1, S100A13, PMAIP1, TRIQK, MEX3A, SACK1F, ACSBG1, CPEB1, TONSL, ATRN, CDH20, CSF1, KDELR3, AAAS, NPAS3, DENND1B, GDI1, ALAD, GPRC5C, NPC2, NRBF2, SRP9, DMWD, LYVE1, EML2, SPX, ZNF324B, SYNE4, NDRG4, ASPDH, TPD52, DNAH17, ATRAID, ZNF181, CHEK2, CACNA1A, EPHA10, NCKAP1L, H2AZ2, ZNF335, KDM4B, DGCR2, SQSTM1, PNPLA2, TNF, CMTM6, ZXDC, CHRD, KBTBD4, KCNMA1, CYTH2, CPSF6, KDM4D, CGRRF1, SULT1A1, SLC38A4, MCUR1, ZNF431, SLC8B1, SLC39A9, ARSA, SPTAN1, ZNF695, SOX2, ZNF260, GSTA4, ABCF1, TMEM17, CTNND2, SGCD, IFT52, BCOR, GPATCH11, EXOC6B, CBLN1, SRRT, ZNF785, PPM1B, PLAAT4, DOCK9, ASF1A, ADIRF, TNFSF13B, TBC1D3B, ZNF202, ZBED4, MMP9, KIF1B, ADAM9, UPK3B, DAO, RALGPS2, ZNF384, CUL3, RHBG, LCAT, GRAMD1C, SNAP23, ATP6V1G2, SDSL, GABRB1, TSPAN33, ZSCAN25, FANCA, FBXO3, KIF3A, CCR5, H3C13, ZNF391, SPAG9, ENTREP1, DLGAP2, SKAP1, PARM1, FAM184A, PI4K2B, TNFRSF11A, ETV7, HIC2, ACOX2, DYNC2H1, IARS2, ATL2, ARHGAP11B, SF3B6, CASC3, SLC66A3, FBXO36, USP18, PTPRD, PLBD1, ECHDC2, RTEL1, RSF1, PSME3IP1, LAPTM4A, ZNF585B, DMGDH, DCAF15, ARPC5, UBQLN2, CRELD1, SF3A2, DGCR8, SLC39A12, CALHM5, MAU2, PYDC1, HSF2BP, CLIP1, BEX1, CYSLTR1, KCNRG, CLDN9, BICC1, TSPAN6, PDZD8, NMRK1, CLEC10A, PLEKHG2, PARP6, DDX39A, OTUD6B, PFKP, SIPA1L3, ZNF608, ZNF8, CRYAB, PFKL, PRF1, BRD1, GLB1, NKX6-3, PLK1, CCDC142, MTCL2, NKG7, ZNF783, TRIM38, TJP1, IMPA1, YWHAE, ANKH, GRIN2A, TMEM98, SLC35G5, ZNF764, APC, TMIE, TIA1, TIFAB, NAGA, DNAJA4, FAAP100, SLC16A2, ZNF599, BAG3, ZC3H12D, EPB41L3, MYZAP, RNF139, UBFD1, CHAF1A, MAGEH1, TOP3A, NOL9, NAT16, FCF1, OTOS, MCM3AP, DNASE1L1, UBE2S, NUDCD3, CYBRD1, STX7, DDX11, GRIA2, ZNF114, SLC5A12, SYT16, SEC13, ZFYVE28, TTLL7, BDP1, TNFAIP6, LIG1, RAD54L2, POLE, MYEF2, FNBP4, TMEM237, FKBP15, PIK3CG, FUT2, PRPF31, CD52, MSANTD2, BTK, FAF2, LEO1, RDH14, ZNF586, TCEAL4, FAM227B, FZD6, POMGNT2, MAN2B1, PTK2B, FBXW8, IFI44, PDE1C, GCNT1, CD3D, GJB5, SNX24, CD1C, GSPT2, RBFOX2, TRAPPC3, SRSF8, GNG3, KCNJ10, SRP14, CCN5, TIGD5, CLDN16, CHST14, DNAJC9, NOP10, MAML1, TES, CILK1, ABCA3, NXPH2, MPZL1, GAPT, DYRK2, RHBDL2, MAZ, TCF3, ADGRA3, MTCL3, GPC3, APH1B, BRD3OS, RP2, GFAP, VN1R1, FXYD1, FABP7, GRIK1, CAMTA2, FBRSL1, FRRS1, COPS8, PDLIM2, EMILIN3, MCFD2, ATMIN, HSF2, BCL10, CD2, BMPR2, LRTOMT, CCR1, DDR1, CASP2, TMEM123, LRP8, ARRB1, SCAMP1, CD3E, CSNK1G2, MYL12A, LCMT2, SLC22A17, KLC1, KCNJ3, PYROXD2, PIH1D2, MBOAT1, TRIM11, BICD1, ATP2A3, TSPAN3, KMT2B, AHNAK2, TMBIM1, LRRC55, DOT1L, CDT1, SIN3B, GAPDHS, CD84, WDR49, DDX6, SEC61B, FBXO46, MXD3, UQCC5, NCAM2, CH25H, LRRC7, FAM8A1, KLHL15, SPMIP8, GZMH, LPXN, GHR, CDC45, DNAJB9, CAMKK1, DDB1, VAMP3, LONRF3, EPHB6, FCER1A, ATXN2L, DYNC1I2, BAK1, TMOD1, IFT70A, SLC16A9, CD58, ITGAM, RXRB, RAB40AL, NIBAN1, PCDH15, ACER3, SLC41A3, MCM7, RAB38, KCNB1, ANKRD65, MAPT, DCTN1, SEPHS1, SPHKAP, GPNMB, CD3G, TMPO, RNF185, FAXC, ANXA11, H3C15, YIPF5, DDRGK1, GRM4, VAX2, DTNA, H2AC15, SLC27A5, MOB1A, TXNDC11, PTPRA, ANP32A, CD1E, LCK, CFB, GBA1, FMN2, CYP2U1, TXNDC9, DGKB, TRIM13, PIK3R4, PLCXD3, TRIM34, CD244, CCDC120, PDGFC, PTPN7, ARPP21, TLCD5, RECQL4, GLOD4, MSL1, CCL4, PCYOX1, CD27, RASGRP1, ACYP2, ADD2, TUFT1, PTMS, SLC17A5, BMP5, CD5, MBD2, CFAP45, BCL2L2, NUDT5, LMNB1, RBP7, ALDH3B1, ABTB1, STARD7, ACBD6, TALDO1, PROSER3, STMN4, GAS7, RHOBTB2, DFFB, NXPE3, GLT8D1, PLEKHM1, FOXO3B, NR1D2, CPSF2, NOP56, TMEM115, WDR4, ZNF496, NUP50, SLC2A12, TMEM245, LACTB2, HPN, KY, UNK, SLFN12L, ITPR1, CRTAP, CDK12, MYBL2, MAP2, CCL4L2, TPCN1, SPTBN4, ANKRD63, SLAMF7, LSAMP, TOR1A, CXCR3, SLAMF6, SLFN13, PTGES3L, CYSTM1, NDUFB1, PKP3, SLC31A1, ANP32E, WDR35, PBXIP1, HVCN1, FAABTP, GSTM5, FAM229B, CBL, ERLIN2, TMCO1, GSTM3, OGN, BTD, PGRMC1, SYP, DCLK2, PAAF1, CHTF18, OSTF1, SLC25A20, HELLS, EVA1A, ANGPTL5, CHD8, PIP5K1A, CBLN3, CIMAP1B, SPAG5, TCEAL3, AP2B1, MRPL48, SYNJ2BP-COX16, MDH1B, ARHGEF2, NAV3, SOX12, CTBP2, NYAP1, ARHGAP15, GMPR, CCR2, CDC6, ANKLE2, MSANTD4, MBD4, CLEC4A, HSD17B12, LZTFL1, ZXDB, MLC1, TRIM6, IKZF3, GPX8, STS, CCR4, ZDHHC3, IRF6, FCN1, RGS12, B3GNT2, SF1, MRGPRF, IL2RB, ZNF677, TMEM107, DLD, PRKAR1B, GBGT1, PHF12, PCDH10, FAM168A, EDEM2, BBIP1, C1S, RAD54L, GORASP1, RNF123, MARVELD2, ESF1, SLC25A18, NDN, KCNS2, SP4, GSDMC, NUPR1, CHMP4C, THOC5, TM9SF1, ETNPPL, TROAP, ORC6, APC2, GABBR2, CRAMP1, LXN, GLIPR1L2, KIF5C, MICA, SLC16A11, ZNF324, PVALB, MFAP4, ATXN7L3, B4GAT1, IRAK4, KCNK12, JRK, SIDT1, CCNF, TMEM254, TRIM9, KLHL5, DTX3L, GABARAPL1, NKIRAS2, IFT46, CTNNA2, SCN1B, MAGED2, EML6, HCST, IL15, NCAPD3, IL16, UBA2, TMEM203, PODXL2, OSCAR, LRRTM4, HFE, CCDC112, TDRD1, SAMD8, SFSWAP, RCC2, PYHIN1, ARNT2, ALDH1L1, ZMAT2, TENT4A, SLC23A2, TTBK1, SLC35G2, ACOT12, NLRC3, NTAN1, SFTPA2, TPPP3, PHYHIP, TRMT5, MAGIX, RSKR, CSTF2T, CBX2, NCAN, SLC25A24, ZFYVE21, DAZAP1, SPRYD3, SPESP1, SRPK2, AQP4, GNAI1, GPR153, JAML, EXTL2, FGD1, WFDC3, SPCS1, TET3, GATA4, H3C12, CDHR3, NBPF11, PRSS3, PLSCR2, MYL3, ARL8B, ZDHHC12, LAMA2, RGS11, SLC22A31, ERICH1, KBTBD7, FGF1, LRRC2, ZNF551, ZNF512B, ADCY8, DUS1L, ATP6V1E2, MASP1, TMEM168, POLR3A, GLIPR1, GLG1, RSPO2, PPP1R13B, C4A, FAM131C, GALNT15, ATP6V1B1, LIG3, USP51, ZNF333, PRR3, RTP4, SDC4, ZNF500, GTPBP2, KLF12, CLPX, PRPSAP1, NR2E1, HERC3, PALS1, AMT, WDR62, DPP6, MYOM2, MINK1, ACSL6, LRRC3C, ESR1, KLHDC3, SGMS2, GRIN2C, SPIN1, KMT2D, GOLGA7B, TICRR, AIFM3, PTPRCAP, CBX7, RUFY3, TNNC2, LEPROTL1, ACHE, PTER, PCGF3, GRM5, CARD6, DNAJC18, ZNF583, REXO1, GRP, PLCG2, SIRPA, MAP3K5, COPG2, ZNF814, TRIM61, DPH6, CCL2, SMOC1
Column: mmc4.xlsx-top200_genes_each_subset-Unnamed_2

Genes (183): CRTAM, SIRPA, CAMKK1, TSPAN33, IRF6, ADIRF, RXRB, FADS6, GRIN2A, GPRC5C, IL16, SCN2B, PLCXD3, ASPDH, VAMP3, PGAM2, PHYHIP, SQSTM1, PC, S100A13, NDRG2, PTK2B, GOLGA7B, C1S, KCNK12, MTURN, ATP6V1G2, SUSD6, RHBG, CSRP1, AMT, ZFYVE21, ALDH1L1, PLAAT4, TMBIM1, SLC39A12, ITPR1, CCL2, DAO, GALNT15, BAG3, CRLF1, CBLN3, BCL2L2, SLC8B1, ACOX2, EVA1C, CALN1, EPB41L3, AIFM3, CCDC88B, PDLIM2, CSF1, GJB5, SIRPB1, ARRB1, ALAD, HSPB8, DNAJB9, SPHKAP, ANKH, KCNJ3, HSPB7, ACYP2, HCST, ARL8B, RSPO2, ABTB1, SLC22A31, MYL3, CAMTA2, TPCN1, ENTREP1, VILL, MINK1, SYNE4, SLC35G2, GORASP1, DNAJA4, AHCYL1, SDSL, TRAPPC3, CERKL, CFB, SDC4, FUT2, CPEB1, PYROXD2, S100A2, SPX, SPTBN4, RAB37, NUPR2, ACSF2, CLDN9, HOGA1, SLC16A11, MRGPRF, HERC3, FGF1, MAP3K5, SLC27A5, NUPR1, SEPTIN4, HVCN1, PLEKHM1, ACAP1, DTNA, LYVE1, FAT2, ANXA11, PYDC1, HPN, TPPP3, C4B, GBGT1, RASGRP1, ZFYVE28, S100A6, C4A, WFDC3, DNAH17, CACNA1A, ETNPPL, PRSS3, EPHB6, FXYD1, KCNMA1, ECHDC2, KNDC1, GAS7, MYZAP, BHLHE40, PNPLA2, NMRK1, VTI1B, MLXIPL, GRM4, GSN, CRELD1, ALOX5, CYB5A, MICA, CYBRD1, PPP1R13B, POC1B, AHNAK2, PVALB, GRK5, GRIN2C, CADM3, TMIE, CRYAB, SFTPA2, SULT1A1, TMOD1, CLEC4G, HSPB2, ARSA, LCAT, GADD45B, ATP2A3, PBXIP1, CYSTM1, TNNC2, CH25H, GSTM5, IL17D, MICAL2, GMPR, CHRD, KCNK1, CLU, CBLN1, SCN1B, RGS11, PISD, ADCY8, PLAAT3, SIDT1, GABARAPL1, OTOS, ITGAM
Column: mmc4.xlsx-Terms_with_Genes_k1-Symbol

Genes (197): ERVFRD-1, SBF2, KCNJ10, EFR3B, NACAD, LMTK3, SEPTIN3, PCDH15, RHBDL2, ACBD5, GAPDHS, SYT16, MASP1, LRRC7, GABRB1, FAM234B, FAM184A, ZNF470, CTNND2, ATP6V0E2, CLDN16, TPD52, BEX1, PFKL, RHOBTB2, PFKP, PLSCR2, PARM1, HCRTR1, SYT17, GRP, BDP1, FABP7, GSDMC, OTUD6B, KIF1B, ADD2, MYEF2, SLC25A18, PSME3IP1, SOX6, RUFY3, NRCAM, GDI1, DDRGK1, EXOC6B, TTBK1, EML2, RIMKLB, EML6, SLC5A12, TUBB2B, NUDCD3, TCEAL4, CTNNA2, MARCHF4, NR2E1, NUCLEOLIN, ZC3H13, NOLC1, KIF3A, NXPH2, TRIM9, AP2B1, CAMSAP3, ABCF1, GNG3, MLC1, YWHAE, GPC5, CDH20, SRPK2, ANP32E, KLC1, GDAP1, BRINP3, CCDC47, ACSL6, CDHR3, NCAM2, DNER, SAMD8, ZMAT2, NPY, GATA4, AGPAT5, LSAMP, GPATCH11, ADAM9, SOX2, ARPP21, ZNF608, SLC38A4, CASC3, PPM1B, GFAP, BAZ1B, GRIA2, EIF5B, PTGES3L, GRIK1, PRPF31, PRKAR1B, VN1R1, ZNF534, NDRG4, PALS1, DDR1, KHDC3L, ZNF583, APC2, GNAO1, ABCA3, PPIG, NPAS3, ESF1, DCTN1, DGKB, SLC39A10, TBC1D14, LRP8, ZDHHC14, AQP4, NCAN, KIF5C, SPAG9, FAM107A, ACOT12, GNAI1, ICA1L, ESR1, EPHA10, LEO1, FAM171B, MTCL3, MAP2, GRM5, LRRFIP1, NALF2, GLOD4, CLDN6, PDE1C, STMN4, APC, ZNF114, SNTG1, ACSBG1, ITPRIPL1, ACHE, NAV3, PODXL2, MSANTD4, LRRTM4, GPR27, RSF1, LRRC55, PCDH10, PAAF1, NYAP1, DPH6, KCND2, SYP, LAMB4, BICD1, CLIP1, KCNS2, TTLL7, SPTAN1, CCDC112, MAPT, ANP32A, CAMK2B, ERBB4, PLAC1, BRINP1, PKP3, ZDHHC22, TUFT1, KIF1A, FAXC, GRAMD1C, HSF2BP, DYNC1I2, DPP6, UPK3B, DCLK2, GPKOW, RGS12, SEPTIN7, DLGAP2, TMEM184A, TCEAL3, GABBR2, CCDC88A, SCAPER, FMN2, SLC1A2
Column: mmc4.xlsx-Terms_with_Genes_k2-Symbol

Genes (193): GLT8D1, CHD8, SPESP1, FAM8A1, SLC41A3, TLCD5, DDB1, NDUFB1, ZNF677, NDN, PMPCB, KDM4D, MCFD2, ABCB11, ZNF181, SRSF8, HSD17B12, GPC3, RNF139, KLHL27, PPP1R7, FLRT3, PIH1D2, LEPROTL1, HSF2, SMOC1, CHST14, ZNF599, SPCS1, SP4, ATP9A, CILK1, KCNRG, TMEM245, KDM3B, ZNF391, YY1, TM9SF1, CLPX, TSPAN3, KCNB1, KLHL15, ZFP3, SF3B6, TMEM98, USP51, CPSF2, IMPA1, BICC1, EMILIN3, PGRMC1, UBA2, RALGPS2, SPIN1, FEM1B, B4GAT1, IFT46, GTF2H2C, DLD, ATXN7L3B, VDAC3, SEPHS1, TM9SF2, TTC8, FZD6, SLC16A2, TMEM123, LCMT2, CUL3, GHR, COPS8, BMPR1A, GTF2A1, TMCO1, OMD, LRRC3C, ZNF302, SCAMP1, LRTOMT, BBIP1, STARD7, ASCL1, ARNT2, ZNF256, IFT52, GLG1, LAMA2, DGCR2, PTPRD, TMEM168, FCF1, GET1, OAT, EAPP, CDC50B, COPG2, LZTFL1, PTPRA, KLHDC3, ATRAID, IARS2, MAGEH1, CYP2U1, TMEM254, IFT70A, YTHDF1, TMEM107, DDX6, TJP1, SRP9, H2AZ2, UQCC5, OGN, ASF1A, KBTBD7, SGCD, MYOM2, GLIPR1L2, ZNF585B, PCYOX1, RDH14, ADGRA3, KY, MFAP4, DYNC2H1, FBXO3, MAGED2, TDRD1, ZNF260, ERLIN2, BMPR2, GSTA4, FAF2, FAABTP, LAPTM4A, DUSP19, SRP14, TMEM237, APH1B, ZXDB, MARVELD2, DOCK9, G6PC3, FAM168A, SLC39A9, SLC16A9, TSPAN6, TRIM13, MPZL1, ATRN, PIK3R4, APCDD1, GSTM3, CSTF2T, NR1D2, BTD, ATL2, TRIQK, PDGFC, DMGDH, MDH1B, POMGNT2, TMEM115, YIPF5, BMP5, NUP153, TSC22D1, NEO1, PFN2, LRRC41, SLC2A12, TMEM17, MAGED1, PDZD8, WDR35, ZFR, KLF12, DNAJC18, UBQLN2, KIF2A, BBS4, TMEM9, SLC22A17, GSPT2, PRPSAP1, ATMIN, ANGPTL5, MFF, KBTBD6, TMEM203, EXTL2, SLC23A2, TRMT5
Column: mmc4.xlsx-Terms_with_Genes_k3-Symbol

Genes (195): USP18, MRPL48, CLEC12A, SAMHD1, MYL12A, NTAN1, CCN5, SPMIP8, CD1E, NIBAN1, DTX3L, GPX8, CD244, MYO1E, CPPED1, LAMTOR1, EVA1A, LCK, IKZF3, CCR1, CD96, SLC25A24, ALDH3B1, IRAK4, FRRS1, GCNT1, CXCR3, TES, TGFBR2, TOR1A, NRBF2, CD52, BAK1, CAP1, TRIM34, CD58, SNAP23, PTPN7, RTP4, PALLD, SLC17A5, SLFN12L, DNASE1L1, NXPE3, RNF185, CCR4, IL15, CHEK2, RSU1, TNF, PTGER2, CAPZA1, ARPC5, NEDD9, CCL4, MOB1A, NPC2, SLC66A3, GRAP2, TNFAIP8, GLB1, TNFSF8, NCKAP1L, ZDHHC12, NOP10, IL12RB1, ETV7, IL2RB, STS, TRIM21, SLAMF6, CD5, GZMH, PIK3CG, TRIM6, CCR5, CAT, TRIM38, TNFSF13B, SIT1, SKAP2, GLIPR1, NKG7, IDO1, DAPP1, B3GNT2, CALHM5, ANO10, SERF2, KLHL5, CD1C, MTMR14, CRTAP, JAML, CLEC4A, CMTM6, DENND1B, ITGAL, PLCG2, KDELR3, CD1D, PLBD1, ITGA6, CD84, CCR2, MBOAT1, GNS, TRAM1, LXN, SLC31A1, CD3E, GPNMB, SLAMF7, GAPT, PI4K2B, MCUR1, SEC13, NUDT5, NLRC3, CD3D, FBXO7, FKBP15, FCN1, PYHIN1, ARHGAP15, STX7, CD3G, EDEM2, MAN2B1, IQGAP1, PTPRCAP, LPXN, ELF1, SKAP1, CARD6, OSCAR, OSTF1, PRF1, CD300C, SLFN13, CD2, RP2, CD27, TXNDC11, TFEC, ZDHHC3, IGSF6, VNN1, MBD2, SUMF1, ACP5, LILRB2, NMI, LACTB, MBD4, GBA1, TIFAB, RBP7, GZMB, CLEC10A, PTER, ECHDC1, ZC3H12D, BTK, TNFRSF11A, FCER1A, NCOA4, TNFAIP6, LACTB2, RAB38, ATP6V1E2, MMP9, IKZF1, CHMP4C, CIAO2A, CCL3, SGMS2, ADAMTSL1, BCL10, SLC25A20, CTSC, TXNDC9, PMAIP1, LTB, SNX24, CYSLTR1, NAGA, TALDO1, HFE, CBL, ACER3, PM20D1, IFI44, SEC61B, CD33
Column: mmc4.xlsx-Terms_with_Genes_k4-Symbol

Genes (191): SF3A2, THOC5, ZNF586, DNMT3A, H3C15, DAZAP1, PRR3, CDK12, ZNF251, TICRR, CBX2, FBXW8, ZNF202, NOL9, HELLS, AAAS, CSNK1G2, TROAP, GTSE1, LIMD1, DOT1L, POGZ, WDR4, CCDC120, SPAG5, H3C11, TOP3B, RSKR, RECQL4, LIG1, IRGQ, ANKLE2, RAD54L, MARK2, MEX3A, ZSCAN25, ATXN2L, SMARCC1, UBE2S, TIMELESS, RAD54L2, ZNF333, UCK2, CHAF1A, EME1, ATP6V1B1, FOXK2, SIPA1L3, H3C13, KNTC1, H2AC15, TIA1, NCAPD3, ZNF335, ZNF695, BCOR, ZNF286A, ZNF142, TOP3A, PLK1, CYTH2, PTMS, SS18L1, GPR153, UBFD1, ZNF814, STRN4, CASP2, BRPF3, NSUN4, LIG3, SFPQ, RCC2, NOP2, PBX4, DCAF15, FOXO3B, SF1, JRK, CDH24, TIGD5, LMNB1, TBC1D3B, ZNF324, KMT2B, MAU2, UBN1, NUP50, DFFB, FBXL19, MAPKAPK5, MTCL2, DDX39A, ZNF431, ZBED4, RAB40AL, DUS1L, ZNF764, FAAP100, KDM4B, FBRSL1, PKMYT1, ATXN7L3, RNF123, DDX11, DYRK2, ZNF500, TET3, REXO1, VAX2, CDC6, RTEL1, ZNF783, TCF20, ODF2, MSL1, CDT1, SEMA6C, GPC2, ARHGEF2, METTL1, SETDB1, ACBD6, FANCA, ZXDC, ZNF496, POLE, ZNF512B, RBFOX2, MCM7, NKIRAS2, ZNF551, FNBP4, NOP56, PHF21B, DDX17, HIC2, MCM3AP, CABLES2, FBXO46, H3C12, BRD1, MAZ, ZNF384, FGD1, PPRC1, PCGF3, ZNF8, TMPO, TRIM11, TENT4A, DGCR8, MAML1, FOXM1, DNAJC9, UNK, PARP6, SOX12, WDR62, PHF12, SRRT, CDC45, DMWD, DDX55, ZNF324B, TCF3, ANKLE1, ARL10, CPSF6, KMT2D, MYBL2, CRAMP1, SFSWAP, CTBP2, ORC6, PLEKHG2, PIP5K1A, POLR3A, CCNF, SIN3B, ATG4D, ZNF785, ZNF74, KHDC4, TONSL, ARHGAP11B, GTPBP2, RPS6KB1, MXD3, CHTF18, SPRYD4
Column: mmc4.xlsx-Terms_with_Genes_k5-Symbol

Genes (115): LYG1, PDXP, UBAP2, WDR45B, HOXB7, KCNK12, CLIP1, PACSIN1, MXD4, TPSAB1, RBM28, CIART, MTURN, CDHR3, NFX1, JADE1, HOXC6, STIP1, HTR5A, SPATA6L, ARL17B, SGSM3, BANP, HPRT1, SV2B, HOXB6, MAL, NOM1, TAF4B, HOXC10, COL27A1, PUS7, LAS1L, PCID2, SMG7, ABLIM2, PPID, PLD6, LIMCH1, GALR3, DNAJB6, SLC17A7, PI4KA, MRRF, DOC2A, CNKSR1, ALS2, TEX14, ENTR1, ANKRD27, ABL2, NEDD4L, PDK1, PITX1, SLC37A3, CEP170B, ADARB1, TULP2, NOP58, PRPF3, SLC38A1, EPHA6, PTPN20, B3GNT4, DGKZ, STYXL1, KDM4C, NUDC, SMG5, PLP1, GDF6, NAPB, TERT, NCS1, HSPE1, ATG9B, PITPNM2, TRA2A, CPLX2, CDH18, RIMS1, ESPN, TTLL11, TRIT1, NOS1AP, TRIM52, LARP1B, SNCA, YARS1, MICAL3, TENM3, POM121C, RYR2, SLC6A15, USP36, PCLO, UBQLN1, AK5, KHDC4, EDC3, DUSP12, DYNC2I1, FAM53B, RAB25, RANGAP1, MTHFD1L, HOXC9, CACYBP, KIF1A, NEFL, TUBB4A, HAND2, FKBP4, MOBP, ZNF483
Column: mmc3.xlsx-Terms_with_Genes_up_p01-Symbol

Genes (221): MYO3A, TCN2, SLCO2B1, OS9, GPC6, TAX1BP3, NIPA2, SPAG7, FBN1, H3C6, TSEN34, ABHD17C, APEH, RSPRY1, NR1H3, ZNF624, CD14, PJVK, AXL, JAK1, TRAM1, EML3, RCBTB2, TMEM41B, GALM, LMO2, E2F6, SLC25A24, PLA2G15, C3AR1, CYYR1, GIMAP6, RIN2, TMEM169, KLF3, CFHR1, RNF135, FAM124B, ADAMTSL3, FSTL1, MXRA8, C7, TMEM86A, LRRC17, PHETA2, BARD1, PDE7B, OR2A1, LMO4, THYN1, HPS6, KCNIP1, FJX1, DOK1, EVA1B, CDH3, ACKR3, VSIG2, SEPTIN2, TRIP6, AMACR, PXYLP1, C1QC, ABCD1, IL10RA, RCSD1, SMPDL3A, RIPK1, MECOM, SIGLEC11, AGGF1, GRAP, GGT5, C1QTNF1, FLYWCH2, ASPN, TECTA, AKR1A1, VSIG10, PRMT6, CD163, TRIB2, FOXS1, SPAG16, SLC18B1, CIAPIN1, COL1A2, ANO6, DHX32, C1QTNF2, KLHDC8B, FEZF1, FAM162B, REEP3, H1-1, RHOA, CYFIP1, WDR72, BLTP3B, PLAU, ID1, GLYATL1, SPRED1, PAFAH2, MAST4, PID1, ZEB1, PABPC5, TMPRSS13, PPP1CB, CTSB, SH2B3, LTBP2, DCAF11, ACTG1, LILRB4, SLC12A6, C1QTNF5, FOXQ1, VWA5A, FGD5, BCL6B, EXOC3L1, SLC30A5, CDCP1, LOXL3, MRC2, ZNF18, LANCL3, LOXL1, PDGFRB, LPAR6, FZD6, PEX11G, FBXL3, TRUB1, FOXC1, TXNDC16, HHEX, NPNT, HEYL, SPG11, PDIA3, CTSO, SLC16A9, FHL3, CLEC1A, PIK3R6, RBMS3, FCGRT, CPT1A, TP53I3, SNX2, DPY19L4, SLC35G1, STAB1, SPARC, UBR7, DSE, CORO7, PTGER2, CMKLR1, SLC2A12, UACA, NOX4, SMAP1, LHFPL2, COQ10A, ACOX1, ANXA5, SKIL, DIO2, PHF23, CHST15, MYOZ1, DHRS1, HRC, FMO5, ZNF641, AHSG, CDO1, SHLD2, MCMBP, ENPEP, LEPR, GIMAP8, SIK2, TMEM37, FLVCR2, ENPP1, PEAR1, GPR85, VSIG4, SLC49A4, CSF1R, LAMC3, LAMA2, DOCK8, ZSWIM2, PHACTR2, FRK, SCARB2, VPS4B, ITIH2, SLC4A8, ACP2, CMTR2, WBP1L, TMEM204, HTRA1, PCGF6, EDNRA, BICC1, PARVA, DHX57, MATN3, HESX1, COL3A1, APLP2, EPS8, FETUB
Column: mmc3.xlsx-Terms_with_Genes_down_p01-Symbol

Paper: PMC8649620
